Gene lists read by software from the paper's tables and supplementary files (Rummagene). Names were converted to human gene symbols, whatever the organism studied; row order is not kept.

Genes (71): ABCB6, ABCG2, ACO1, ACO2, ALAD, ALAS1, ALAS2, CD163, CD44, CIAO1, CIAO3, CP, CYBRD1, EPAS1, FBXL5, FECH, FLVCR1, FLVCR2, FTH1, FTL, FXN, HAMP, HEPH, HFE, HIF1A, HIF1AN, HJV, HMBS, HMOX1, HMOX2, HP, HPX, IREB2, ISCA1, ISCA2, ISCU, LCN2, LRP1, LRP2, LTF, MELTF, MON1A, MTF1, NFS1, NFU1, PPOX, SCARA5, SFXN1, SFXN2, SFXN3, SFXN4, SFXN5, SLC11A2, SLC22A17, SLC25A28, SLC25A37, SLC39A14, SLC39A8, SLC40A1, SLC46A1, SLC48A1, STEAP1, STEAP2, STEAP3, STEAP4, TF, TFR2, TFRC, TMPRSS6, UROD, UROS
Column: Table1.xlsx-Table_S1-Gene_Symbol
Caption: Click here for additional data file

Genes (10): BMP2, BMP4, BMP6, BMP7, FGF6, IL10, IL23A, IL27, IL34, IL6
Column: fphar-13-1080055.nxml--gene_name; fphar-13-1080055.nxml--gene_id
Caption: their correlation with HAMP expression in ccRCC tumors. As shown in Figure 3A and **Table 2**  Correlation of HAMP expression with selective cytokines in ccRCC tissuesENSG00000136244ENSG00000125845ENSG00000125378ENSG00000153162ENSG00000101144ENSG00000111241ENSG00000197272ENSG00000110944ENSG00000136634ENSG00000157368

Paper: PMC9757070
